Paper: PMC9438174
Source: Rummagene, which extracts columns of genes from supplementary tables. Genes are given as human symbols even where the study used another organism, and not in the table's order.

Column: 13287_2022_3138_MOESM2_ESM.docx-1-Gene
Caption: were used in this study. TROPO-GFP and GAJ1-GFP were obtained from Coriell Cell Repositories (AICS-0037-17**2**)  Additional file 2: Figures S1–S5 and Supplementary Tables S2–S3
Genes (12): HCN4, KCNJ2, CASQ2, TSPAN33, RYR2, CACNA1C, MICB, GAPDH, CDC50B, LBH, EPM2AIP1, ATP2A2

Column: 13287_2022_Article_3138.nxml--Gene
Caption: with the fact that miR-512-3p contains sites of interactions with the ATP2B2 gene (Table **4**)  Validated targets of hsa-miR-512-3p associated with cardiac development and maturation aspectsSLC8A1SymbolMIXL1KCNA7ATP2B2
Genes (8): CASQ2, FGFR3, TSPAN33, EPM2AIP1, MICB, CDC50B, CRIP2, LBH

Column: 13287_2022_Article_3138.nxml--Gene_ontology_term
Genes (12): PLEC, AKAP13, ASB2, CXADR, CDK1, FHL2, HNRNPU, VEGFA, SGCB, ZMPSTE24, POPDC1, ATG5

Column: 13287_2022_Article_3138.nxml--Maturation_aspects
Genes (12): NR2F2, ANK2, BIN1, TFAM, SLN, TNNI3, TNNC1, NPPB, GJA1, ITPR3, DSG2, PIAS3

Column: 13287_2022_Article_3138.nxml--Channels
Genes (15): CASQ2, CLCN2, CAMK2D, KCNE3, KCNC4, RYR2, SNTA1, ASPH, FKBP1A, CALM3, KCNK1, CALM1, KCNK5, KCNA5, CACNA2D1

Column: 13287_2022_Article_3138.nxml--Symbol_1
Genes (5): SCN3B, KCNE4, ATP2A1, ATP1A3, SCN9A
